Paper: PMC9886283 (part 177 of 238)
Gene lists read by software from the paper's tables and supplementary files (Rummagene). Names were converted to human gene symbols, whatever the organism studied; row order is not kept.

Column: Table1.XLSX-target_module_dn_symbol-Unnamed_134
Caption: Click here for additional data file
Genes (2423): A2M AAAS AAK1 AARS1 AASDHPPT AATF ABCA1 ABCB7 ABCC2 ABCC9 ABCD3 ABHD11 ABHD17A ABT1 ACBD3 ACE2 ACIN1 ACOT8 ACP3 ACP6 ACSL4 ACSM5 ACTB ACTG2 ACTN1 ACTR1A ACTR2 ACTR6 ACVRL1 ACYP1 ACYP2 ADAM22 ADAM30 ADAM9 ADAMTS1 ADAMTS6 ADAMTSL3 ADAP2 ADCK2 ADCY3 ADCY7 ADCY9 ADGRA3 ADGRG1 ADGRL2 ADH5 ADI1 ADK ADM ADNP ADNP2 ADO AEBP1 AFG3L2 AGA AGFG1 AGFG2 AGO4 AGPAT2 AGPAT4 AGPS AGT AHI1 AHNAK AHNAK2 AJAP1 AK1 AK2 AK5 AKAP6 AKAP9 AKR1C3 AKR7A2 AKT1 ALAS1 ALDH18A1 ALDH1B1 ALDH3A1 ALDH3B1 ALDH6A1 ALDH9A1 ALDOA ALDOB ALG6 ALOXE3 ALPK3 AMD1 AMIGO2 AMOT AMOTL2 AMPH ANAPC1 ANAPC5 ANG ANKEF1 ANKLE2 ANKMY1 ANKRD17 ANKRD28 ANO2 ANP32B ANPEP ANXA11 ANXA5 ANXA6 ANXA7 AP1G1 AP2B1 AP2M1 AP2S1 AP3S1 AP4E1 APEX2 APOBEC2 APOBR APP APPL1 APRT AQP3 ARCN1 AREL1 ARF1 ARF5 ARFGEF2 ARFIP2 ARHGAP1 ARHGAP19 ARHGAP26 ARHGAP33 ARHGDIG ARHGEF10L ARHGEF11 ARHGEF26 ARID1A ARID3B ARID4A ARID4B ARIH2 ARL1 ARL2 ARL3 ARL4A ARL4C ARL6IP1 ARL6IP4 ARMC1 ARMCX2 ARMCX6 ARNT2 ARPC1B ARPC4 ARPC5 ARPC5L ARSA ARSF ARVCF ASAP3 ASCC1 ASCC3 ASF1A ASF1B ASIC1 ASIC3 ASNSD1 ASTE1 ASTN1 ASXL1 ATAD3A ATAD5 ATF6 ATG2A ATG7 ATMIN ATP11B ATP13A1 ATP13A2 ATP1A3 ATP1B1 ATP2B1 ATP2B4 ATP2C1 ATP5F1A ATP5F1C ATP5F1D ATP5MC1 ATP5MF ATP5MJ ATP5PB ATP5PD ATP5PF ATP6AP1 ATP6V0B ATP6V0E1 ATP6V0E2 ATP6V1C1 ATP6V1G1 ATP8B4 ATPAF2 ATR AUNIP AURKAIP1 AUTS2 AZGP1 AZIN1 B3GALT4 B4GALT7 B4GAT1 BAG3 BAG6 BAIAP3 BAK1 BANF1 BAP1 BASP1 BAX BAZ2A BBIP1 BBS7 BBS9 BBX BCAP29 BCAR3 BCL2L10 BCL2L11 BCL2L13 BCL3 BCL7B BCL9 BDH1 BDH2 BECN1 BEND5 BICC1 BICD1 BICRA BID BIN1 BIRC5 BLTP2 BLVRA BLVRB BMAL2 BMI1 BMP1 BMPR1A BMS1 BNC1 BNIP3 BNIP3L BOP1 BRAP BRCC3 BRD3 BRD4 BRD9 BRINP2 BRMS1 BRSK2 BTBD8 BTG2 BTG3 BTN3A2 BTRC BUB1 BUB3 BUD31 BYSL C11orf24 C11orf68 C1GALT1 C1QA C1QBP C1orf35 C2CD5 C5AR1 C8orf33 CA11 CA5B CAAP1 CAB39L CACFD1 CACNA1C CACNA1G CACNA2D1 CACNB1 CACNG2 CACTIN CAD CADM1 CALCOCO1 CALML5 CALU CALY CAMK1D CAMK1G CAMK2B CAMK2N1 CAMKMT CAMSAP2 CAND2 CANT1 CAP1 CAPN15 CAPN3 CAPN6 CAPNS1 CAPZA1 CAPZB CARHSP1 CASC3 CASD1 CASK CASKIN2 CASS4 CAST CAT CBX1 CBX3 CBX5 CBY1 CCDC102B CCDC121 CCDC81 CCDC85B CCDC9 CCDC93 CCIN CCL16 CCL18 CCNA2 CCNB2 CCND1 CCND3 CCNF CCNG1 CCRL2 CCT3 CCT4 CCT5 CD151 CD226 CD300C CD320 CD40 CD44 CD55 CDADC1 CDC123 CDC20 CDC23 CDC25B CDC27 CDC45 CDC73 CDCA8 CDH2 CDH22 CDH8 CDIP1 CDIPT CDK1 CDK19 CDK2 CDK2AP1 CDKL2 CDKN1A CDKN2AIP CDKN3 CDR2L CEACAM1 CEBPB CELF1 CELSR1 CEMIP2 CENPA CENPB CENPN CENPU CEP15 CEP290 CERK CERS4 CETN3 CFAP74 CHAD CHCHD7 CHD1L CHD5 CHFR CHI3L1 CHMP2A CHMP4A CHMP7 CHORDC1 CHPT1 CHRNB1 CHST12 CHST3 CHSY1 CHUK CIDEC CIITA CISH CIT CKAP4 CKAP5 CKS2 CLCN3 CLDN1 CLDN18 CLEC5A CLIC1 CLIC2 CLINT1 CLIP3 CLIP4 CLK4 CLN6 CLPB CLPTM1 CLSTN1 CLSTN2 CMA1 CMC2 CMPK1 CMTM6 CNDP2 CNNM3 CNOT3 CNOT6 CNTLN COA1 COA3 COA4 COASY COBLL1 COG2 COG4 COG5 COL17A1 COL4A5 COL5A2 COL6A1 COLEC12 COLGALT1 COLQ COMMD10 COMMD4 COMMD9 COPB2 COPS3 COPS6 COPS7A COQ2 COQ3 COTL1 COX10 COX15 COX17 COX4I1 COX5A COX6B1 COX7A2 COX8A COXFA4L2 CPA4 CPED1 CPLX2 CPNE1 CPNE3 CPQ CPSF4 CPSF6 CRISP2 CRISP3 CRK CRKL CRLF1 CRTC3 CRY2 CRYBG2 CRYBG3 CSDC2 CSF1 CSGALNACT2 CSK CSNK1E CSNK1G1 CSPG4 CSRP1 CSTF2 CTC1 CTNND1 CTSF CTSH CTSL CTSS CUEDC2 CUL2 CUL7 CUTC CWF19L1 CXCL6 CXCR3 CYB561 CYB5R2 CYBC1 CYC1 CYCS CYP11A1 CYP2D6 CYTH2 CYTH3 CYTH4 CZIB DAG1 DAGLA DALRD3 DAPK1 DAPK3 DAXX DBF4 DBNDD1 DBR1 DBT DCAF10 DCK DCLK2 DCPS DCTD DDAH2 DDB2 DDX11 DDX18 DDX24 DDX39A DDX50 DDX54 DECR1 DENND1B DENND2B DENND3 DENND4B DENND5A DEXI DGAT1 DGCR8 DGKA DGKQ DHCR24 DHCR7 DHFR DHX16 DHX40 DIAPH1 DIAPH2 DIMT1 DIO3 DIPK1A DIPK2B DIRAS2 DKC1 DKK3 DLG1 DLG4 DLGAP5 DLST DLX5 DMXL1 DNAAF11 DNAI4 DNAJA3 DNAJB1 DNAJC1 DNAJC10 DNAJC8 DNM1 DNM1L DNMT3A DOCK9 DOK2 DOK5 DONSON DPAGT1 DPF1 DPH2 DPH5 DPYSL2 DR1 DSN1 DSP DST DTL DTX2 DTX3 DUSP11 DUSP7 DUSP8 DYNC2I1 DYNLT1 E2F1 E2F4 E2F6 EBNA1BP2 EBP ECH1 ECHS1 ECI2 ECM1 ECPAS ECSIT EDA EDN1 EDNRA EDRF1 EED EEF1D EFCAB11 EFR3B EGLN3 EHBP1 EIF1 EIF3B EIF3E EIF3F EIF3J EIF4A3 EIF4EBP1 EIF5A EIF5A2 ELAC2 ELOVL1 ELOVL5 ELOVL6 ELSPBP1 EMD EML4 EMP3 ENDOU ENGASE ENO1 ENTPD4 ENTREP2 ENTREP3 EOLA2 EP300 EPB41L5 EPHA5 EPHB1 EPN3 EPS15 EPS8 ERCC2 ERCC6L ERG28 ERGIC3 ERH ERI3 ERN1 ERO1A ERO1B ESM1 ESR2 ESRP1 ETFB ETNK1 ETV3 EVA1B EVL EWSR1 EXD2 EXOC1 EXOC3 EXOC7 EXOSC4 EXOSC9 EXT1 EXTL2 EZH2 F10 F13A1 FADS1 FAF1 FAHD2A FAM120A FAM124B FAM163A FAM168B FAM184A FAM216A FAM32A FAM3C FAM53C FAN1 FANCA FANCG FANCI FASN FBXO22 FBXO7 FBXO9 FCER1A FDFT1 FEN1 FER FFAR3 FGD2 FGF12 FGF5 FGF9 FGL2 FGR FH FHIT FHL2 FHOD3 FICD FIG4 FKBP1A FKBP3 FKBP8 FKRP FLNB FLOT2 FLT4 FLVCR2 FN1 FNBP4 FOXC2 FOXF2 FOXG1 FOXI1 FOXJ3 FOXK2 FOXN1 FOXN2 FOXO3 FOXO4 FPR2 FRMD4B FRMPD1 FRMPD4 FUT1 FUT3 FUT8 FXN FXYD1 FXYD6 FZD10 FZD6 G3BP1 G6PC3 G6PD GAA GAB1 GAB2 GABBR1 GABBR2 GABPB1 GABRA2 GABRA3 GABRB3 GABRD GABRG2 GABRG3 GABRP GAD2 GAGE1 GAL3ST4 GALE GALNT1 GALNT11 GALNT6 GALT GAMT GAPVD1 GAS2L1 GATAD2A GATD3 GCAT GCLM GDAP1 GDF15 GEMIN2 GEMIN4 GET1 GFUS GGCT GGH GGNBP2 GGT5 GJA1 GJA4 GJA5 GK GLB1 GLOD4 GLRX GLRX5 GLT8D1 GLUL GMCL1 GMDS GMNN GMPR GNA14 GNAI2 GNAS GNB1L GNE GNG13 GNG5 GNL3 GNL3L GNS GOLGA1 GOLGA3 GOLGA8A GOLPH3 GOLPH3L GOLT1B GPAA1 GPATCH2L GPD1 GPI GPLD1 GPN3 GPR153 GPR161 GPR19 GPR37 GPR87 GPRC5B GPRIN2 GPSM2 GPT GPX1 GPX4 GRAP2 GRB14 GRHL2 GRIK1 GRIK4 GRK3 GRM3 GRM5 GRSF1 GSDMB GSS GSTO1 GSTP1 GTF2A2 GTF2E1 GTF2E2 GTF2H5 GTPBP4 GTSE1 GUCY1A1 GUCY1B1 H1-3 H2AC13 H2BC12 HAAO HABP4 HACL2 HADHA HAND2 HARS1 HAT1 HAUS4 HAUS5 HDAC1 HDAC2 HDAC6 HDAC9 HEATR1 HEATR3 HEBP1 HECA HELLS HEY1 HFE HGSNAT HHEX HIBCH HIGD2A HILPDA HINT1 HIP1 HJURP HK1 HK3 HLA-B HMG20B HMGB2 HMGCR HMGN4 HMMR HMOX1 HMOX2 HNRNPA2B1 HNRNPC HNRNPD HNRNPF HNRNPM HNRNPR HOXA10 HOXA3 HOXA5 HOXB3 HOXB7 HOXB9 HPCAL1 HPF1 HPR HRAS HRH1 HS3ST1 HSBP1 HSD17B10 HSD17B12 HSF1 HSF4 HSP90AA1 HSP90AB1 HSP90B1 HSPA14 HSPA5 HSPA6 HSPA8 HSPB1 HSPB6 HSPD1 HSPE1 HSPG2 HTATSF1 HTR1E HTR2A HUWE1 HYAL2 HYI IARS1 IARS2 IBTK ICAM3 ICAM5 ICMT IDH2 IDI1 IDO1 IDUA IER3 IFFO1 IFI35 IFIT2 IFITM1 IFITM2 IFNGR2 IFRD2 IFT46 IGF1R IGF2R IGFBP4 IKZF2 IL10 IL1A IL23A IL2RB IL36R IL6 IL7 ILK ILKAP IMP3 IMPA2 IMPDH2 INA ING1 ING3 INO80B INSL3 INSR INTS13 INTS6 INTS9 IPO5 IPO7 IQCE IQGAP1 IQGAP2 IQSEC3 IRF6 ISLR ITGA3 ITGA5 ITGAE ITGAV ITGB1BP2 ITGB3BP ITGBL1 ITPA ITPR3 IVL JADE1 JAK2 JAK3 JAKMIP2 JMJD4 JMJD6 JOSD1 JPT1 JUNB KANK3 KANSL2 KARS1 KATNA1 KATNBL1 KBTBD4 KCNA1 KCNH6 KCNJ12 KCNJ6 KCNJ8 KCNMB1 KCNMB4 KCNQ1 KCTD17 KCTD2 KCTD9 KDELR2 KDELR3 KDM3A KDM5C KDM6B KDR KERA KHDRBS2 KHDRBS3 KIAA0319 KIF20B KIF2C KIF4A KIF5B KIFAP3 KIFBP KIFC1 KIRREL1 KLF10 KLF13 KLF2 KLF5 KLF6 KLF8 KLF9 KLHDC10 KLHL24 KLHL26 KLRF1 KNL1 KNTC1 KPNA2 KPNA3 KPNA5 KRCC1 KRT10 KRT17 KRT18 KRT23 KRT37 KRT75 KXD1 L1CAM LAGE3 LAMB1 LAMB4 LAPTM5 LARP1 LARS1 LARS2 LASP1 LAT2 LATS1 LBR LCOR LDHB LDLR LGALS4 LGALS9 LGMN LHPP LHX2 LIAS LIMCH1 LIMS1 LIMS2 LIN37 LMAN2L LMNB1 LMTK1 LMTK2 LPIN2 LRCH4 LRFN3 LRIG2 LRP10 LRP12 LRPAP1 LRRC1 LRRC2 LRRC32 LRRC42 LRRC49 LRRC59 LRRK1 LSM3 LSM5 LSM6 LSM7 LST1 LTBP3 LTBP4 LUC7L2 LUM LUZP2 LY6H MAD1L1 MAD2L1 MAGI2 MAGOHB MAK16 MAMLD1 MAN1A2 MAN2B1 MAP2K5 MAP3K13 MAP3K5 MAP3K9 MAP7 MAPK10 MAPK1IP1L MAPK8IP2 MAPK8IP3 MAPKAPK2 MAPKBP1 MARCKSL1 MARF1 MAST3 MATN2 MAZ MC4R MCM2 MCM3 MCM4 MCM7 MDC1 MDH1 MDH2 MDK MDN1 MED1 MED7 MED9 MEIS2 MEPCE MERTK MEST METAP1 METTL1 METTL13 METTL16 METTL17 METTL5 MFAP5 MGAT2 MGAT4B MGP MICAL3 MID2 MIER2 MIF MINDY2 MIS18A MKKS MKNK1 MKNK2 MKRN2 MLEC MMP17 MMP24 MMP27 MMRN2 MN1 MOCS1 MOCS2 MON2 MOSPD1 MOSPD3 MOXD1 MPC2 MPDU1 MPHOSPH6 MPHOSPH8 MPHOSPH9 MPPE1 MPRIP MPV17 MPZL1 MROH7 MRPL12 MRPL19 MRPL20 MRPL23 MRPL24 MRPL46 MRPL49 MRPL58 MRPS16 MRPS2 MRPS30 MRPS33 MRPS34 MRPS7 MRTO4 MSH3 MSN MSR1 MSX1 MTAP MTCL2 MTERF3 MTHFD2 MTMR11 MTMR2 MTMR3 MTMR6 MTO1 MTSS1 MTSS2 MUTYH MVB12B MXD3 MXI1 MYBL1 MYBL2 MYBPH MYC MYCBP MYCL MYCT1 MYD88 MYH9 MYL12B MYL5 MYL6 MYLK3 MYNN MYO10 MYO15B MYO16 MYO1D MYO9B MYOF MZT2A N4BP2L2 NAA15 NAA16 NAA50 NAAA NABP1 NACA NACAD NAE1 NAGLU NALF1 NAT9 NCAM1 NCAPG NCAPH NCAPH2 NCBP1 NCK2 NCOA6 NDC1 NDOR1 NDP NDRG1 NDRG3 NDST3 NDUFA1 NDUFA3 NDUFA9 NDUFAF3 NDUFB1 NDUFB11 NDUFB2 NDUFC1 NDUFS1 NDUFV1 NEIL3 NEK2 NELFB NELFCD NELL1 NEO1 NETO2 NF2 NFAT5 NFATC4 NFE2L2 NFIC NFKBIA NFYC NGLY1 NHP2 NIN NIPAL3 NIPSNAP1 NIPSNAP3B NISCH NIT1 NIT2 NKIRAS2 NKX3-1 NLE1 NLRP2 NME7 NMI NMU NOC3L NOL11 NOL4 NOL8 NOP10 NOSIP NOTCH1 NOTCH4 NPAS2 NPAT NPC2 NPDC1 NPEPL1 NPHP4 NPM3 NQO1 NQO2 NR2C2 NR2F6 NREP NRIP1 NRN1 NRP1 NSDHL NSFL1C NSL1 NSMCE4A NT5DC2 NTF3 NTSR2 NUCKS1 NUCLEOLIN NUDC NUDCD3 NUDT13 NUP188 NUP42 NUP43 NUP50 NUP54 NUP62 NUP85 NUP98 OARD1 OAT OAZ1 OCA2 ODC1 OGA OLA1 OLFML2A OPRL1 OPTN OR12D3 ORC2 ORMDL2 OSBP OSBPL2 OSBPL8 OSGEPL1 OSGIN1 OTUD3 OVOL1 OXA1L OXLD1 OXSR1 OXTR P3H3 P3H4 P4HA1 PACC1 PADI2 PAFAH1B3 PAFAH2 PAK5 PALLD PALM PAOX PAPSS2 PAQR6 PARD6A PARP1 PARP11 PARP16 PARP2 PARP4 PARVA PARVB PATZ1 PAX3 PBRM1 PC PCDH7 PCDH8 PCDHA9 PCDHB11 PCDHB6 PCDHGA3 PCDHGC3 PCK2 PCM1 PCMT1 PCNA PCNP PCNX2 PCSK7 PCYOX1 PCYOX1L PCYT1A PDE1A PDE4A PDGFD PDHB PDHX PDIA2 PDLIM2 PDLIM7 PDS5A PDS5B PDZD2 PDZD7 PDZRN3 PEBP1 PEF1 PELI1 PELO PES1 PEX11B PEX3 PFKFB2 PFKL PFKP PFN1 PGAM1 PGAP1 PGAP6 PGM1 PGM5 PGPEP1 PGRMC1 PHB1 PHF8 PHKG2 PHYH PI4K2A PI4KA PI4KB PIAS2 PIGA PIGK PIGR PIK3C2G PIK3C3 PIK3R3 PIK3R4 PIKFYVE PIN1 PIP4K2A PIP4K2B PIP4K2C PITX1 PKD1 PKN2 PKNOX2 PLA2G4A PLA2G7 PLA2R1 PLAU PLAUR PLCD1 PLCG2 PLD2 PLEK2 PLEKHA6 PLEKHB1 PLEKHB2 PLEKHF1 PLEKHG6 PLEKHH3 PLEKHM1 PLK1 PLK4 PLOD3 PLPP3 PLS3 PLTP PLXNB2 PLXNB3 PMAIP1 PML PMM2 PMP2 PMPCA PMPCB PMVK PNKP PNP PNRC1 POLA1 POLD1 POLD2 POLE POLE2 POLE3 POLH POLQ POLR1D POLR1E POLR2A POLR2C POLR2D POLR2I POLR2K POLR3D POLR3G POLR3K POLRMT POMT2 POP5 POP7 POSTN POU3F2 POU3F3 PPA2 PPCS PPFIBP2 PPIA PPIB PPIG PPIH PPIP5K2 PPM1A PPM1E PPP1CA PPP1R10 PPP1R13B PPP1R13L PPP1R16B PPP1R8 PPP1R9A PPP2CA PPP2R1A PPP2R5E PPP3CA PPP4R1 PPP6C PPP6R3 PRAF2 PRAMEF10 PRDM5 PRDX1 PRDX4 PREB PRIM1 PRIM2 PRKAB2 PRKACA PRKAG1 PRKCI PRLR PRMT1 PRMT7 PRORP PRPF3 PRPF38B PRPF39 PRPF4 PRPF8 PRPS2 PRPSAP1 PRR7 PRRC1 PRRC2B PRSS23 PSD PSIP1 PSMA1 PSMA3 PSMA4 PSMA7 PSMB6 PSMB7 PSMB8 PSMC1 PSMD1 PSMD11 PSMD12 PSMD13 PSMD3 PSMD4 PSMD8 PSMD9 PSME1 PSME2 PSME3 PSMF1 PSMG1 PSMG2 PTBP1 PTCD2 PTCH2 PTER PTGES PTGES2 PTGES3 PTN PTP4A2 PTPN12 PTPN13 PTPN18 PTPN6 PTPRE PTPRH PTPRK PTPRN PTPRR PTTG1 PUF60 PUS1 PUS3 PVR PWP1 PXMP2 PYCR1 QDPR QSER1 QTRT1 RAB11FIP2 RAB11FIP5 RAB1A RAB26 RAB31 RAB3B RAB3GAP1 RAB40C RAB5A RAB6B RABAC1 RABEP1 RABGGTB RABIF RACGAP1 RAD1 RAD51C RAE1 RALGPS1 RALGPS2 RAN RANBP10 RANBP2 RAPGEF3 RASA1 RASL12 RASSF7 RBBP4 RBBP7 RBCK1 RBFA RBM14 RBM15B RBM23 RBM25 RBM41 RBMS2 RBMX RCAN1 RCBTB2 RCC1 RCN1 RCN2 REEP5 REPIN1 RERE REST RETREG1 REX1BD RFC3 RFC4 RFNG RFTN1 RFXANK RGCC RHBDF2 RHBG RHEB RHOB RHOF RHOH RIF1 RIMBP2 RLIG1 RNASEH2A RNASEL RND1 RNF10 RNF114 RNF125 RNF19A RNF24 RNF31 RNH1 RNMT RNPEP RNPS1 ROGDI ROR1 RPA1 RPA2 RPA3 RPA4 RPH3A RPH3AL RPIA RPL11 RPL13 RPL15 RPL17 RPL19 RPL23A RPL24 RPL26 RPL26L1 RPL27 RPL28 RPL32 RPL34 RPL35 RPL35A RPL36 RPL36AL RPL37 RPL37A RPL38 RPL4 RPL41 RPL6 RPL7A RPLP0 RPLP1 RPN1 RPP30 RPRM RPS12 RPS13 RPS14 RPS15A RPS17 RPS19 RPS2 RPS24 RPS27 RPS3 RPS3A RPS4X RPS4Y1 RPS6 RPS6KA5 RPS6KB1 RPS7 RPS8 RPS9 RPSA RRAD RRAGA RRAGB RRAGC RRM1 RRM2 RRP1B RSAD1 RSF1 RSL24D1 RSRP1 RTF1 RTN2 RTP4 RTRAF RUBCNL RWDD1 RWDD2B RWDD3 S100A13 S100A14 S100A6 S1PR4 SACS SAE1 SAMD4A SAMD4B SAP30 SAP30L SAR1A SAR1B SARAF SARDH SCAMP2 SCAMP3 SCAND1 SCAP SCARB1 SCARB2 SCCPDH SCD SCFD1 SCML2 SCN4A SCN8A SCNN1D SCP2 SCUBE2 SDF4 SDHB SDHD SEC11A SEC13 SEC16A SEC22A SEC23IP SEC61A1 SEC61A2 SEC61G SECISBP2L SELENOW SEMA3G SEMA6C SENP3 SENP7 SEPHS1 SERINC3 SERPINB1 SERPINB8 SERPINE2 SERPING1 SERTAD3 SET SEZ6L SF3B2 SF3B3 SFI1 SFPQ SFRP4 SFSWAP SGPL1 SGSH SH2B3 SH2D2A SH2D3A SH3BGR SHFL SHOC2 SHQ1 SIGIRR SIGLEC1 SIRPA SIRT1 SIRT4 SIX1 SKI SKIC8 SKP1 SLAMF1 SLC11A2 SLC12A7 SLC14A2 SLC15A1 SLC16A2 SLC16A3 SLC17A9 SLC19A1 SLC19A2 SLC20A1 SLC23A2 SLC24A2 SLC25A1 SLC25A10 SLC25A11 SLC25A12 SLC25A17 SLC25A20 SLC25A3 SLC25A4 SLC25A44 SLC25A6 SLC26A4 SLC27A3 SLC27A5 SLC27A6 SLC35B1 SLC35C1 SLC35G2 SLC36A1 SLC37A4 SLC38A1 SLC38A10 SLC38A6 SLC38A7 SLC44A1 SLC48A1 SLC5A1 SLC68A1 SLC6A9 SLC75A1 SLC7A1 SLC7A5 SLC7A6 SLC7A7 SLC8A1 SLC9A7 SLC9A8 SLC9D1 SLCO1A2 SLCO3A1 SLF2 SLIRP SLIT1 SLK SMARCC1 SMARCD1 SMARCD2 SMC3 SMC4 SMC5 SMG1 SMG7 SMNDC1 SMO SMS SMU1 SMURF1 SMYD5 SNAI2 SNAPC4 SNCAIP SNCB SNED1 SNF8 SNRNP40 SNRPA1 SNRPD1 SNRPD3 SNRPF SNU13 SNX10 SNX27 SNX6 SOCS1 SOD1 SOD2 SORBS1 SORBS2 SORCS3 SORD SOS1 SOX10 SOX13 SOX5 SP3 SPAG1 SPATA20 SPATA7 SPCS1 SPDL1 SPG21 SPINT1 SPON2 SPRED2 SPRYD7 SPSB1 SPTAN1 SPTBN2 SPTLC2 SQSTM1 SRP54 SRPK1 SRRM1 SRRM2 SRSF1 SRSF3 SSBP1 SSBP3 SSNA1 SSPN SSR3 SSR4 ST18 ST3GAL2 STAMBP STARD5 STARD7 STAU1 STEAP3 STK24 STK26 STK38L STMN1 STMN2 STOM STON1 STRADA STUB1 STX16 STX4 STXBP1 STYK1 SUCLA2 SUCLG1 SULT1A1 SUMO1 SUN2 SUPT3H SUPT6H SUPT7L SUPV3L1 SUV39H1 SV2B SYMPK SYNCRIP SYNDIG1 SYNE1 SYNE3 SYNJ1 SYNM SYNRG SYPL1 SYT5 SZRD1 SZT2 TAB2 TAC1 TACC3 TADA3 TAF5L TAF6 TAF7 TALDO1 TANK TARBP2 TARS1 TAS2R16 TASOR TBC1D19 TBC1D8B TBCB TBCD TBKBP1 TBL1X TBP TBPL1 TBX6 TCEA1 TCEA2 TCEAL4 TCERG1 TCF15 TCN1 TCTA TECR TEDC2 TEF TEKT2 TELO2 TENM3 TENT4A TEP1 TES TESK1 TET3 TFAP2C TFB2M TFDP1 TFDP2 TFPI2 TGM1 TGS1 THAP12 THBS3 THBS4 THNSL1 THNSL2 THOC5 THOC7 THTPA TIMELESS TIMM17A TIMM17B TIMM23 TIMP3 TINAGL1 TIPIN TJAP1 TJP3 TKT TLCD3A TLE1 TLN2 TLR2 TLR4 TLR7 TM2D3 TM4SF5 TMBIM6 TMCO1 TMED10 TMED2 TMED3 TMED9 TMEM109 TMEM11 TMEM115 TMEM127 TMEM134 TMEM140 TMEM14A TMEM151B TMEM165 TMEM185B TMEM214 TMEM231 TMEM260 TMEM40 TMEM50A TMEM53 TMEM74B TMEM9B TMOD2 TMPRSS3 TMSB10 TNFAIP1 TNFRSF1A TNFRSF21 TNIP1 TNK2 TNKS TNNI3 TNNT3 TOB1 TOM1L1 TOMM34 TOMM40 TOMM70 TOR1AIP1 TP53AIP1 TP53BP2 TP73 TPI1 TPM1 TPMT TPO TPST2 TRABD TRAF5 TRAPPC12 TRAPPC14 TRAPPC2 TRAPPC3 TRAPPC4 TRAT1 TREM2 TRHDE TRIAP1 TRIB1 TRIB2 TRIB3 TRIM15 TRIM23 TRIM44 TRIM46 TRIM5 TRMT112 TRMT61B TRO TROAP TRPM2 TSC1 TSC22D2 TSEN2 TSLIG3A TSPAN14 TSPAN15 TSPAN3 TSPAN4 TSPAN6 TSPAN7 TSPO TSR3 TTC22 TTC3 TTC31 TTLL5 TUBA1B TUBA4A TUBB TUBB3 TUBB4A TUBB4B TUG1 TULP3 TUSC3 TVP23B TXN2 TXNDC9 TXNRD1 TYMP TYMS TYROBP TYW2 U2AF1 U2AF2 UAP1 UBA1 UBA2 UBA5 UBA52 UBAP2 UBE2A UBE2C UBE2D2 UBE2D4 UBE2G1 UBE2G2 UBE2N UBE2O UBE2S UBE3B UBL3 UBL5 UBN1 UBR4 UBR7 UCHL5 UFC1 UGCG UGDH UMPS UNC119B UNC13A UNC13B UPP1 UQCR10 UQCR11 UQCRC1 UQCRFS1 UQCRH URM1 UROD USE1 USF2 USP1 USP22 USP24 USP27X USP46 USP48 USP7 USP8 UTP11 UTP20 VAMP1 VAMP7 VAPB VARS1 VAT1 VAV1 VBP1 VCP VDAC2 VDAC3 VDR VEGFA VEZF1 VGLL3 VIPAS39 VKORC1 VNN1 VOPP1 VPS11 VPS13C VPS28 VPS33A VPS37B VPS39 VPS45 WAPL WASF1 WBP4 WDFY3 WDHD1 WDR1 WDR11 WDR12 WDR43 WDR46 WDR6 WDR62 WDR74 WDR91 WIZ WNT6 WNT7A WSCD1 WTAP WWC3 XBP1 XCL1 XPA XPO1 XPOT XRCC5 XYLT2 YARS1 YBX1 YIF1A YJU2B YOD1 YPEL1 YRDC YTHDC1 YTHDF2 YY1AP1 ZBBX ZBED2 ZBTB24 ZBTB43 ZBTB44 ZBTB5 ZC2HC1C ZC3H3 ZC4H2 ZCCHC10 ZCCHC24 ZFAND1 ZFC3H1 ZFHX2 ZFP2 ZFP64 ZFR2 ZFYVE21 ZFYVE26 ZKSCAN3 ZKSCAN5 ZKSCAN7 ZMYM3 ZMYM4 ZNF117 ZNF124 ZNF132 ZNF135 ZNF136 ZNF14 ZNF154 ZNF207 ZNF217 ZNF22 ZNF239 ZNF254 ZNF263 ZNF268 ZNF329 ZNF331 ZNF334 ZNF335 ZNF34 ZNF343 ZNF354A ZNF365 ZNF385D ZNF394 ZNF395 ZNF423 ZNF430 ZNF440 ZNF442 ZNF460 ZNF467 ZNF484 ZNF550 ZNF576 ZNF609 ZNF654 ZNF667 ZNF688 ZNF696 ZNF710 ZNF711 ZNF74 ZNF76 ZNF770 ZNF771 ZNHIT3 ZNHIT6 ZSCAN18 ZSCAN9 ZSWIM1 ZWILCH ZWINT
